Paper: PMC10171685
Gene lists read by software from the paper's tables and supplementary files (Rummagene). Names were converted to human gene symbols, whatever the organism studied; row order is not kept.

Column: pone.0285440.s007.xlsx-S1_Table-Unnamed_1
Caption: in less than 20% of samples, whereas the dendritic cell lectin CD209, was undetectable (**S1 Table**)  Markers analyzed by MACSPlex.(XLSX)  Click here for additional data file
Genes (25): CD14, CD19, CD2, CD209, CD24, CD4, CD40, CD44, CD63, CD69, CD81, CD86, CD8A, CD9, F3, FUT4, GP9, ITGA5, ITGB1, MCAM, NCAM1, PECAM1, PTPRC, ROR1, SELP
